Paper: PMC12563208
Gene lists read by software from the paper's tables and supplementary files (Rummagene). Names were converted to human gene symbols, whatever the organism studied; row order is not kept.

Column: ijms-26-10051.nxml-Table_1-Gene
Genes (6): TP53, STK11, PTEN, PIK3CA, ARID1A, KRAS
